Paper: PMC2791229
Gene lists read by software from the paper's tables and supplementary files (Rummagene). Names were converted to human gene symbols, whatever the organism studied; row order is not kept.

Column: pone.0008357.s004.xls-plate_4_beta_value_background_s-Unnamed_1
Caption: by 89 CpG sites, that are significantly methylated (P<0.001) in the 33 BRAFV600E-positive tumors (**Table S3**)  The Illumina GoldenGate DNA methylation loci specifically methylated in colorectal tumors harboring BRAFV600E. We performed the Illumina GoldenGate DNA methylation assay on 235 primary colorectal tumor samples, whose CIMP status and BRAF mutation status have been determined previously [5]. We dichotomized the DNA methylation β-value (methylated or unmethylated) for each locus. The dichotomization threshold was chosen for each locus using the mean β-value + 3SD (standard deviations) from ten normal mucosal samples. The table lists 89 Illumina GoldenGate DNA methylation targets (of 60 genes) selected with P<0.001 (Fisher's exact test) after Bonferroni correction for multiple comparisons. Target CpG sites are sorted based on their P values.(0.03 MB XLS)  Click here for additional data file
Genes (59): CDH11 PLXDC1 VIM MATK PROK2 CCKBR FN1 PAX6 TERT CDKN2A LOX ABCB1 SMO FLT3 FLT1 SEPTIN5 MT1A JAK3 KIT POMC HHIP SLC5A8 TMEFF1 CALCA COL1A2 FGF8 NOTCH3 NGFR LRP2 FZD7 GJB2 TIMP3 HLF BMP6 CDKN1C GDF10 IGF2 WNT1 RAB32 ASCL1 SOX2 ALPL BMP3 IGFBP7 EPHA3 SIRPA HTR2A COL1A1 ERBB4 THBS1 COL4A3 ROR2 MYLK DIO3 WNT5A VCAN PTCH2 MCC PLXDC2

Column: pone.0008357.s003.xls-Sheet1-Unnamed_1
Caption: (CIMP−) tumors (P<0.001 after correction for multiple comparisons, see the Materials and Methods section) (**Table S2**)  One hundred (100) CpG sites that have significantly higher levels of DNA methylation in CIMP-positive versus CIMP-negative tumors. P values and difference in mean β-values between CIMP-positive tumors and CIMP-negative tumors are also included.(0.02 MB XLS)  Click here for additional data file
Genes (67): SLC5A8 PLXDC1 ROR2 MYH11 RAB32 GFI1 CCKBR WNT1 IGF2 IGFBP2 SMO ABCB1 EPHA8 CTSL THBS1 MYLK MYBL2 FN1 MCC ST6GAL1 HLF TIMP2 BMP6 SEPTIN5 COL1A1 DIO3 MAF COL4A3 CALCA EPHA3 LOX KCNK4 COL6A1 PGF FLT3 WNT5A IGFBP7 POMC CDC25B ERBB4 CAV2 NOTCH3 PAX6 ESR2 TMEFF1 MT1A HHIP KIT SOX2 MLH1 FZD7 GJB2 TIMP3 BMP3 EFNB3 FLT1 MCAM PLXDC2 PTCH2 NGFR EPO CDKN2A ELL CDKN1C FES SIRPA PROK2

Column: pone.0008357.s001.xls-Sheet1-Unnamed_1
Caption: by screening 58 primary colorectal tumor samples using the Illumina GoldenGate DNA methylation platform (**Dataset S1**)  Raw β-values obtained from the Illumina GoldenGate DNA methylation assay on 58 primary colorectal tumor samples. Samples are labeled with internal IDs.(1.72 MB XLS)  Click here for additional data file
Genes (790): TUBB3 SMO NEU1 MPL MYLK CEACAM1 EIF2AK2 FZD9 CHFR EFNB1 CD1A PPARD SFRP1 ELL OGG1 SERPINA5 CCNA1 IMPACT GPX3 TFDP1 EPHA8 ABCB1 TIE1 WNT8B MLF1 G6PD GUCY2F EPHA3 FOLR1 ZP3 ERG IL13 PODXL KLK10 PSIP1 NFKB2 SERPINB2 AR CSK PLSCR3 EPHA2 PARM1 INHA AREG L1CAM VBP1 DNMT3B SOX2 DNAJC15 GUCY2D MOS APOC1 ABCC2 CREB1 IGFBP2 BMP2 HPN DES SEZ6L RYK MYBL2 HBEGF TGFB3 ALK COL1A2 MUSK ALOX12 BAX IL3 ABO RARRES1 TGFB1 HIF1A TK1 ARHGAP9 APP MAPK4 ARHGDIB PTK7 BSG ROR2 SIRPA KRT5 DNMT1 PROM1 KLF5 CTLA4 FER RIPK2 COL1A1 PPAT EPHB1 E2F5 MMP1 FGFR4 DAB2IP FGF5 SYK GABRB3 TMEM63A SLC22A2 FANCA PEG10 IFNGR1 IRAK3 ERCC1 XIAP MXI1 CCR5 FGF2 MCF2 CCND3 SPDEF MCAM ADCYAP1 HLA-DOB TNFRSF10D LMO2 PPP2R1B BMP3 BCR P2RX7 LIG4 ICAM1 PTHLH RAP1A FRK CDKN1B MAF DLG3 STAT5A ASB4 EPS8 HDAC5 ADGRF5 NOTCH3 XRCC2 NGF ACVR2B TNFRSF1A COL6A1 KCNK4 CASP10 MSH3 NAT2 GATA6 ARNT SH3BP2 SPARC LTA TDG CD86 VAV1 RARA HHIP NPR2 CAV1 LTB4R RAD50 EFNB3 CSF2 CASP6 MYOD1 FHIT IRF5 ITPR3 PCDH1 FGF3 CYP1B1 DHCR24 TIAM1 FLT4 MECP2 CLK1 MAP3K9 MLH3 BLK ERBB2 TNFRSF1B IL4 ZAP70 BMPR2 PTPRH GPX1 MAD2L1 CAVIN3 CDH11 PROK2 WNT10B MET BDNF PDGFRB CRIPTO BCAM PDE1B MAPK10 IL12A ITK APC HSD17B12 IL17RB CRIP1 SGCE IGFBP6 CDK2 WNT5A NGFR DSC2 CHGA HLA-DPA1 TGFB2 THBS2 GLI2 EPHB3 MSH2 MCM6 FGR IAPP CTTN ACVR1C TEK GAS1 ERBB4 PLXDC2 ELK3 TES FABP3 MCC PLAAT1 TGFBR3 TNK1 MAS1 LRRC32 SKI APOA1 BTK GADD45A ALPL BCL3 ODC1 NES MALT1 YES1 ABCC5 SNRPN HOXA9 ISL1 ARAF CD34 MEST RASGRF1 EVI2A FGF8 IL2 IL1A JUNB SFTPD CCL3 SMARCA4 DST CTSL MMP7 CSF1R MCM2 CCKAR ZNF264 FHL1 ZMYND10 BMP6 TYK2 NFKB1 PTK2B PITX2 PRKAR1A PTK6 FRZB SFTPA1 XPC CCN2 E2F3 GJB2 TP73 HCK RHOC KRT13 DIO3 MECOM INSR BGN TMEFF2 UBA52 APOC2 IKZF1 THBS1 AGXT WEE1 DNASE1L1 NTRK3 NQO1 PADI4 CDC25B SPI1 HLA-DRA SLC6A8 GAS7 MAP2K6 MPO RASSF1 ITGA2 WNT1 CD9 CDH1 SOD3 IL11 RAN FANCG MLH1 MAP3K8 AKT1 PYCARD TNFRSF10B MKRN3 GRB7 SMAD2 MAPK12 ITGB1 HS3ST2 BCAP31 LIMK1 GABRA5 GML CAPG ACVR1B ADAMTS12 KCNQ1 FASTK PLAT C4B PRDM2 DLC1 GABRG3 MFAP4 PRSS1 GSTP1 SEMA3B AXIN1 TESK2 FGF9 PTPRO VCAN CPA4 ITPR2 EGR4 HFE HOXC6 MAPK9 EPO FGFR3 LAT STK11 PECAM1 TRDMT1 FES NDN TJP2 TWIST1 CTNNB1 GPATCH3 GP1BB LCN2 RAF1 IL1B VAMP8 CHD2 CCND1 RASA1 SERPINB5 IHH LAMB1 MGMT IFNG GFAP MLLT3 VAMP7 NPY EDNRB DUSP4 ETV6 AFF3 NOTCH2 MMP9 GFI1 ABCG2 FN1 XRCC1 PTK2 MYB SMAD4 MATK PDGFRA GSTM1 PENK NUCLEOLIN SOX17 CDH3 ERCC6 GALR1 APBA2 RARB RIPK1 IL10 IFNGR2 WRN GNAS ONECUT2 KDR IGFBP3 MLLT6 ACVR1 SHH APBA1 CASP2 IGF2 RET FMR1 ABL1 NR2F6 DAB2 RIPK4 ERCC3 PDGFA ZNF215 MAGEA1 PLG FGF12 AOC3 CD44 SNURF RBP1 GNG7 S100A12 PURA TGFBI SEMA3C SHB GPC3 NBL1 EYA4 ETS2 OPCML TIMP3 SIN3B TBX1 AFP EPHX1 CSTB LRRK1 IL6 HLTF FGF1 PRSS50 RUNX1T1 EPM2A CCNC PRSS8 MBD2 HIC2 PTGS2 EPHA7 ITGA6 NTRK2 LRP2 BCL6 NID1 CHI3L2 PIK3R1 HTR2A PMP22 CFTR SLC14A1 IRF7 LMTK1 ETV1 CAV2 CDH13 CDKN1C CD81 COPG2 TIMP2 MMP2 NKX3-1 TYRO3 TJP1 IGFBP7 FLI1 FGF6 HDAC9 JAK2 TRIM29 AIM2 SLC67A1 UGT1A7 ICA1 LMO1 VEGFB TFE3 BRCA1 JAK3 RBL2 CTNNA1 ABCA1 CD2 LEFTY2 COL4A3 HOXA5 MTA1 NRG1 SLC5A8 LIG3 PXN PLAU PTGS1 MME CSF3 COL18A1 HSPA2 HLA-F GRPR MMP10 MYH11 FGFR1 FOSL2 PKD2 TIMP1 S100A2 ASCL2 SEPTIN5 THPO NOTCH1 IL16 HOXB2 SEPTIN9 NRAS MST1R HOXB13 HOXA11 SPP1 ELK1 PGR CSF3R GLI3 PTCH2 CCND2 CTSD EPHB6 PDX1 SRPK3 CXCL8 ESR1 CTAG2 CDK10 DSG1 KIT PHLDA2 EPHA5 EGFR TFPI2 ACTG2 IL18BP JAG1 OAT DDIT3 MYCN ERGIC3 UGT1A1 HLF CTAG1B CDH17 HDAC7 TRIP6 WNT2B ENC1 PDGFB SFTPB CADM1 PLA2G2A GNMT DDR2 HIC1 IGF1R DKC1 TNFSF10 ESR2 TM7SF3 MAPK14 FZD7 KDSR TCF7L2 FLT1 LYN WNT2 TSG101 TERT HGF PALM2AKAP2 UNG MMP3 MC2R COMT HPSE IGFBP5 IGFBP1 BMP4 PTH1R PTPRF CPNE1 EXT1 DIRAS3 TAL1 DCN FYN B3GALT5 CASP3 PTEN USP29 ST6GAL1 SLC5A5 TRAF4 INS ABCB4 PLAUR JAG2 SEMA3A TCF4 ZIM3 DDB2 GLA CLDN4 AXL FGF7 ITGB4 BIRC5 DCC TSC2 ZIM2 CYP1A1 CXCL9 IRAK1 TNFSF8 SLC22A3 TRPM5 IL12B FLT3 ID1 PLXDC1 LAMC1 HDAC1 TUSC3 SLIT2 FANCE DSP TFAP2C NNAT PLAGL1 NEO1 HLA-DPB1 LIF BCL2A1 CD82 BMPR1A TMEFF1 CASP8 ABL2 PPARG MUC1 GDF10 TNC SMARCB1 FANCF NTRK1 TFF1 TNF CALCA DLL1 ASCL1 S100A4 MAP3K1 SFTPC ETS1 PEG3 KRAS PLS3 CDKN2A CDK6 F2R DMP1 PTCH1 EPHB4 KRT1 PTPN6 ERBB3 EDN1 KLK11 LOX CD40 ATP10A TNFRSF10C CDK16 WT1 FGFR2 VAV2 BCL2L2 LMTK2 DAPK1 LCK PI3 ERN1 TNFRSF10A MMP19 VIM MAGEC3 NOD2 POMC CYP2E1 MMP8 CCKBR CDKN1A CCNE1 RRAS TGFA RAB32 SERPINE1 MYCL CEBPA OSM EPHA1 CADM4 IL1RN THY1 SCGB3A1 CSF1 TFRC PARP1 NOTCH4 IGF2R DDR1 MT1A SNCG SOX1 AGTR1 CDKN2B HDAC11 NTSR1 RUNX3 DLK1 PAX6 MMP14 GSTM2 CTSH RIPK3 PTPRG RHOH TFF2 SRC SFN ROR1 EGF FAS TMPRSS4 EFNA1 CREBBP IGF1 HLA-DOA HDAC6 SEMA3F NEFL CRK ADGRE3 NOS3 NOS2 HLA-DQA2 PSCA AFDN EPHB2 MAGEL2 PGF RAD54B GRB10 AHR HTR1B
